Gene lists read by software from the paper's tables and supplementary files (Rummagene). Names were converted to human gene symbols, whatever the organism studied; row order is not kept.

Genes (430): COL14A1 RELCH NUB1 MAPDA HECTD4 MDFIC EPHB2 ATP11B CAMTA2 EMP2 TCN2 RFNG TLN2 HAGH CD55 HDGFL3 UBAP2 MIS12 CNNM4 ARHGEF2 COL4A2 PRKAA1 B3GALT2 RPS6KA3 KIF3A ZC3H11A METTL21A POGLUT1 IKZF2 CHTF18 PDE5A PGAP6 PGAP1 CERS6 STAT5B ZFYVE1 TANGO2 TRPS1 GIGYF2 HOMER2 RBM23 GNPTG CLTRN CAB39L PIP4P1 VASP EMC1 CNTN3 KIFAP3 ERC1 PLD1 ZNF81 GPR34 ZNF623 ALG9 ELN CNTLN NAA16 ANKRD28 HTT RANBP3 PSD3 CKAP2 SMARCA4 BMAL1 WWP2 SLC39A10 PRRC2C THSD4 HERC3 MAP2K7 TMEM161B CHRD FYCO1 HDHD2 PRRC2B AMER1 BAZ2A RBBP6 CTTNBP2 ZC3H18 MAP4K4 CBFA2T2 GSN PTGES3L TCF4 SMG1 MEMO1 KLF12 INTS13 SMAD4 ARRDC3 FCF1 PTCH2 ZNF862 PTPN18 SDCBP HNRNPH1 TMEM65 GNG2 DCLRE1A SMAD1 VCAM1 SRRM1 JADE1 EPB41L2 AKAP6 RAB3GAP2 DEPDC1 DOCK2 ASXL2 CYLD RICTOR DST DLG4 SMUG1 KMT2A STAU2 KIAA0825 RBKS KMT2E DMPK BCAP29 FARP1 ADD3 CCAR1 WRAP73 CAMKK2 PIK3CB RAP1A PRRG1 ARL2BP GLIS3 PTPN12 AREL1 UCKL1 RBM39 TIMP2 STAM2 GRID1 CACNA1G POMGNT1 ZMIZ2 ARHGAP28 TTBK2 AGO3 MICAL1 ATP8B4 RNF2 MEF2C CDC14A MSI2 HMBOX1 TRERF1 IFT56 ZZZ3 RALB PLAGL1 KIAA1958 ABCC9 RANBP6 CLOCK FGD6 SLC22A15 ZNF711 MCAM PJA1 PIK3R1 PRKAG1 NHLRC3 HERC1 PIP4K2A DCUN1D3 ANGEL2 DMAC2L CPEB3 ADCK5 UBE3A MLX KLHDC10 TLE3 TCF3 NIN EVI2B CEP63 APP MAP4 DDHD1 U2SURP CENPE IFT88 TRIQK ZNF84 ZNF280C TMEM94 ATXN7L3 KHNYN CACNA1H SLC6A20 QTMAN TNIK PICALM YPEL5 LHFPL2 RABGGTB DCUN1D4 NPR3 SUPT3H NEMP2 DNAJC5 TRMU STAU1 PLCG1 UBE3B IQCC SLC29A1 CHD5 SUCLA2 TRPV2 MLLT10 NUAK1 GNB1 BICC1 BCLAF1 PPP3CC KNTC1 SYT12 NUP153 MRTFB SLC9B2 HNRNPA2B1 TTC1 CHST15 CCDC77 PCM1 ARRB1 ZBTB6 OTUD7B MAST4 TNNI3 PIGN RGS10 CPNE3 DNMT1 TMEM184B CALCRL PCMTD1 FCGRT ALG14 SLC26A6 TRIP12 STYX CD151 ZMYM2 KYAT3 SNAP23 CAMK2G CEP128 DMD ARHGAP5 ENTPD5 LRRFIP1 AMPD3 PDCD10 MORC2 SETDB1 ITPRID2 LUC7L3 MKLN1 ORMDL3 SHOC2 SLC23A2 GASK1B ADGB HIGD1A PPFIBP1 NAALADL2 KANK1 EPN1 BGN FUBP1 PGAP2 TRAF7 AGBL5 GHR REST MBTD1 BACE2 CA12 WWP1 SOS1 AASDH ZNF76 HERC4 AKR1D1 DGCR2 TPP1 ARHGEF4 PPIP5K1 PANK2 PABIR2 DEDD SLC25A40 RBPJ FMR1 STX5 PISD RMDN2 CLASP1 CABIN1 NCK1 BCL6 PTPRF LIMA1 FAN1 HIVEP2 VDR TMEM170A POLR1C ARB2A CDC26 BUB1B LIPA MVB12B HMGB3 GNE ALDH16A1 CELF1 DCUN1D5 PYCR1 EPS8 CFB ERBIN FBXO34 NSMF PNPO EIF4G1 CADPS2 ADGRB2 CAGE1 ST3GAL2 CASP8AP2 DISP1 SCRN3 ARHGEF6 PLEC USP16 SAP130 CIT HMBS IKZF4 WDR25 SVIL VPS13B ZNF335 ZC3H13 NDRG2 ATP2B4 ARL16 MAP2K3 NKAP TMEM63A KIF7 PRR3 NEK1 CARMIL1 GNA12 ZNF605 ZBTB20 PCBP2 HBP1 DYRK2 TIA1 HNRNPK ABCF1 NAP1L4 JAG1 CEP19 GLT8D2 SAP30BP UNC45A DEPDC5 MBNL2 CEPT1 CFAP70 STAG2 RGMA PRKACB MBNL1 DDX55 DHX30 UFD1 PDE1A CREB1 CDH11 GULP1 EP400 DNMT3A TCTA DGKE SHTN1 SUPT20H HIBCH PHF20L1 SEC16A CHD3 AP4B1 EXOC1 RNF38 STRADA BACH1 NCOA7 LRP8 ZMYM6 SLC1A5 EPB41L3 RCC2 ZMYND11 CEP250 ABCA5 STRN ARHGEF11 NFYB TIAL1 ZNF148 SENP6 AGPAT3 NAV1 EARS2 ARHGAP12
Column: pone.0302702.s003.xlsx-Sheet1-Gene_Symbol

Genes (142): SAMD12 CAPN6 LIMD2 ZDHHC16 TMEM200B PREB FOSL1 FUT8 TGIF2 GMNC PLAG1 TAF6 ERGIC1 SATB2 HOXA13 ATF3 MYADM MDM4 PAIP2 FGD6 FAM117B MPP2 TSPAN18 VAMP2 TNFSF15 GABRA3 LRRC55 TMEM184B DPYSL4 ATG4B IGSF1 LEPROT DRAM2 STX1A TBCK SLC35A5 TMUB2 E2F5 ASIC2 VPS37B HTR2C DNPH1 MARCHF8 LMBR1L SURF4 CFL2 RMI2 SGPP1 KCNJ6 FLOT2 PEG10 BRINP1 AMER1 SLC23A3 APOBEC3A CUEDC1 CA7 RTN4RL1 HSPA1B ZCCHC17 HCN3 SERPINF2 FKBP1B NOTCH1 CPLX2 RRAS DGKZ FXYD2 TMED5 ZNF282 BNIP2 H2BC21 SCN2B TPD52 SGSM2 RCAN1 SYT1 PLA2G15 SPRN AREG CSNK1G1 GCH1 TOR2A KLF4 ANKRD46 PGAP4 VAT1 GAS1 TMED8 CCN4 NECTIN1 SNRPG ZNF300 XYLT1 DLGAP2 TAL2 MET ESYT3 AURKAIP1 CDIP1 ATP6V1H DPY30 NUMBL ANK3 TRARG1 CCNE2 HOMER1 CALCR GRIN2B HNF4A TIA1 FAM76A RSPO4 TMEM250 SENP6 DLL1 ALDOA DMWD ZNF281 LZTS3 ANKRD52 SLITRK2 CCL7 BTF3L4 LGR4 SMIM15 RAB43 SLC30A3 KLRG1 RPS6KL1 GABRA4 PER2 RTTN LEF1 TSN FAM167A NRIP3 CAMLG LRRC40 RALGPS2 ORAI3 ZNF488
Column: pone.0302702.s007.xlsx-All_targets_with_CWC_of_0_5_up-Target_gene

Genes (624): USF1 SMAD4 SPTBN2 ARPC4-TTLL3 TRIM13 SDHC TMUB2 CNTNAP2 C22orf23 SPOUT1 CSF1R SAMD12 RASGRP4 TSN PTPRM CTNND1 PDE3A SNTB2 SPEN CCDC88A AIDA CTRC TFCP2L1 BCL2L13 STAC2 SHOC2 GABRA3 NUMBL IRF2BP2 SLC38A12 DSEL RBCK1 PGM1 CTDSPL SCML2 NRN1 SVOP TASOR ZNF423 PROX1 ZMYM4 POMGNT1 CREB3L1 PEA15 AFF3 TBC1D30 BMP8B AGO4 PKIA SLC7A2 ERGIC1 FRK LRRC7 IGSF1 COL12A1 RET SCN1A MPP2 DDX17 RFX3 GABBR2 MRPL52 MGAT5B PPP6C EVX2 GREM2 YTHDC1 MAP1A MET LGR4 CSMD1 SLC4A5 TBCK SEMA4B KLC2 AP3S2 USP24 KLHDC8A HPX DLL1 ZIC5 TNRC18 TOB2 LRRC55 NECTIN1 DBNL GNAI2 BCL9L HECW2 FBXO10 DCAF7 PKP4 FBXO41 CASTOR2 SLC8A1 FKBP1B AHCYL2 VPS37B SBK1 CCNE2 ANK3 SLC2A13 PARP8 PODXL OXSR1 ROCK1 SNX12 ARMC7 PPP4R2 IL6R DIXDC1 ERP44 CAPN5 CNOT6L CDC37 TSPAN18 RGS17 GRAP2 CYB561D1 GPR12 LHX2 SEPTIN3 PITPNM2 ZCCHC17 CDIP1 PARD6B EEA1 MTUS1 KLF4 TMED8 CLOCK SMIM30 JMJD1C LIN28A ATG9A MON2 ADAM22 AFF4 RPS6KA4 CACNG2 SGSM2 ARHGAP36 RAB43 CACNA1E AGAP2 UBN2 KITLG KCNQ3 FXYD2 MCIDAS SLC4A7 CASP2 KLF7 HNRNPA1 SHISA7 SZRD1 TM7SF3 CAPN6 FNDC3B FAM117B POU3F3 UNC45A SVIP ZFHX4 AMER2 TMEM184B CBFA2T3 DCP1A CSNK1G1 SP2 HDAC1 SEMA4F RRAGC CNOT6 OTUD7A OSGIN2 ZDHHC23 GRHPR SDK2 ESRRA KMT2D GFRA1 KIAA1217 HTR2C VWA5B2 MAPT RWDD1 GRM7 ESYT3 GK5 CERS4 DNAJC16 C2CD4A TPD52 GCH1 SATB2 CDC25A VPS37A ADO TNRC6B HSPA1B USP31 EPN2 TMEM255A CCDC85A SMIM15 VAT1 SURF4 TGIF2 RCAN1 ADK CFAP418 SERPINF2 AREG CHMP7 ALDOA NAPEPLD SNX30 LMBR1L E2F3 TNKS LGI1 SMTNL2 FUT8 ORMDL3 NAA50 POFUT1 MARCHF8 FAM167A FAM133A TANGO2 WAC FAM131B DAB2IP SRPRA RALGPS2 DNAJC24 MAP4K4 ONECUT2 CTDSP2 RRAGD GLRA3 CUEDC1 MLLT3 ERC1 PDK3 PREB POFUT4 LIMD2 NMT2 DMWD GPR85 SEC16A CES4A SGPP1 TMEM250 ELL2 MFSD6 FOXN2 ERN1 ATXN7L3B ADIPOR2 AP1B1 ACVR2B LMAN2L DGKI DRC7 PIP5K1A KDM7A BAZ2A PACS1 DORIP1 BCL2 ITSN1 GLCE PURB ABR TOM1 TBC1D13 ARPP19 LMTK3 TTPAL ARID4B BCL11B RDH11 HOXA13 UNC13C RNF34 FOXN3 GNAQ PEAK1 KIAA1210 LYSET SHE ASIC2 AAGAB IPO11 PPM1L ZNF304 ADAM10 ADAT2 ZNF641 ANKRD52 UQCC6 FLOT2 ATXN7L1 PER2 MBD6 GATAD2B CREBRF LOXL3 NABP1 MRPL3 PRPF38B TMEM200B VAMP2 GAS1 DIPK2A CADM4 HK1 SYNJ1 PLAG1 TFDP2 JCAD DPYSL4 SIPA1 FRMD4A ZNF275 SLC5A3 GRIN2B MYADM G3BP1 TRIM67 ISY1-RAB43 OTUD3 THSD4 PAOX ADCY5 AMER1 NRXN2 PTPRD SUPT6H DOK6 GRID1 TBL1XR1 TNPO3 PRKACB GPR158 DGKZ POLR3H EML5 CPLX2 NEUROD2 NOTCH2 GHDC HMGB1 ZDHHC16 KCTD16 DNAJB1 CDH4 PIP4P2 HYCC2 C1QL3 ZBTB20 GMNC SPRY1 SEMA5B PEG10 PRRG3 NETO1 PPP1R10 LEF1 RORA GMFB RNF44 POGZ STK38L SYT9 C6orf120 ZER1 RTN4RL1 LMAN1 AGTRAP CDK6 MCFD2 XPO5 WSCD2 TRPM3 RAB4A SLC30A3 PDE7A CPEB2 MIDEAS B4GALT2 MCTP1 ZNF644 SATB1 FOXG1 CALN1 MYO18A TAF5 ZNF282 FAT2 IQGAP3 DCX XYLT1 CD47 NCEH1 RGS7BP LCMT2 IGFBP3 DAAM1 SNX15 NSD1 ST8SIA3 UBP1 FBXO30 ARHGAP1 TMCC3 WASF1 PDSS1 PITPNC1 NOTCH1 RALGDS ZNF207 NRIP3 RNF213 TMEM134 PEX5L INO80 LRRTM2 RHOV KCND3 PDE4B HNF4A ZNF579 PPP1R11 FAM76A RELN KCNN3 MSL2 PGAP2 ACBD3 HNF4G ARPIN-AP3S2 CLCN3 PARP15 TM9SF3 ADD2 JADE2 PDXK ZC3H12B PGAP4 PGF ADGRG2 SRR SOCS4 NOS1AP MYOCD RSPO4 WTAP PHF19 SCN2B SYT1 PGRMC2 STRN3 WDR37 ATG4B HSBP1 MPPED2 GIGYF1 RTF1 VTI1B INA ORAI3 MTA2 RAP1GAP BRINP1 FAT4 ANP32B RAB11FIP4 FGD6 SEMA4C UCK2 FOSB WDR91 CACNA2D2 UBE2G1 RANBP10 CTNND2 LRRC40 SIDT2 MLLT1 CALCR NDC1 CNTD1 NEK9 KIAA0753 PAX5 SLC25A27 TMEM216 RPS6KL1 IKZF1 B3GAT1 EHD4 NR4A2 RIC8B TGFBRAP1 FOXP2 HCN3 C3orf70 QNG1 LMNB2 NCOA1 TP73 LPAR2 RRAS RAE1 INPP5K CR2 ACVRL1 TOX KCNH7 PTCHD1 DHRS13 TANC2 PLA2G15 THAP1 ZDHHC17 RARB SLCO3A1 SAR1A CDS2 MYH9 CACNB1 PSD3 TMEM126B HS2ST1 ATP1A2 NPNT KREMEN1 LYPLAL1 GDAP1L1 ACTR1A PAG1 ANK2 ANKS1A SGTA THRA SLC6A17 ATXN7L3 RTTN ACSL4 GSG1 ARID4A TRARG1 LIN54 TRANK1 MAGT1 E2F5 TMEM25 GOLPH3L CAMSAP1 F2RL2 LHX9 RIMS3 CREB5 CA7 RNF152 ARHGAP26 ZNF281 SLC44A2 SLC23A3 APH1A BNC2 MGAT4A CRTC1 ACSL1 ACOT11 CRHR1 CACNA2D1 PPM1A TRIM41 TBC1D25 FOSL1 ZBTB46 TMEM164 NFE2L1 MMAB PRKD1 SHANK3 LZTS3 SYVN1 RALY DCAF11 TENT5A COPS7B RAP1GDS1 ARSJ CELF3 PPP3R1 CDKN1C POU2F1 ZSCAN29 ZC3H4 CORO1C JAG1 STX1A CNTN2 FOXP1 VCL ADGRL1 CHD1 GPC6 TMEFF1 FRMD5 MTCL1 MSANTD3-TMEFF1 MDM4 PCDH1 TSPAN14 BRPF3 SPRN EMC3
Column: pone.0302702.s007.xlsx-TargetScan_for_hsa-mir-449-Target_gene

Genes (402): DNMT3A SYVN1 RFFL LIF NSD1 NR6A1 ZFHX3 PSME3 CBX5 CHD8 ATP6V1F PTGIS TCF7L2 PAX5 SNX1 CDK12 EVX2 ZNF652 MITF DAAM1 ONECUT2 SLC7A5 HOMEZ SRI CEP170 GBX2 OTP SUMO2 CLASP1 CSNK2A1 TRAPPC6B FXR1 EFNB2 SGCE SP3 HMX3 BCLAF1 CEP15 TEAD1 TRIP12 SLC12A6 RARA SHC3 FMR1 ARHGAP24 PSMC6 ADGRL2 SCAMP1 DUSP1 MAP3K2 CTDSPL SMURF2 LIMK2 TBC1D30 PCBD1 RBBP4 UBN2 PHF21A CHCHD1 SLC44A1 GMEB2 TMED8 KLF7 FZD4 MAPK1 EIF4E3 C15orf61 MAP2 QKI GFI1 IFT122 CUL4B NAA50 ELOVL3 FBXW7 ASAP1 KDM5B PRKAR1A SAMTOR KMT5A OTUD4 ZFYVE9 SUFU TXNDC5 PLCXD3 KCNJ13 CERT1 DUSP9 ZBTB10 SAMD4A DCUN1D4 TRAF3IP2 CCDC85C TMED7 SOCS2 SLTM UBE2W RAP2B TMEM87A MCTS1 GPC4 PAK2 ANKFY1 TEFM CNTNAP2 ITPKB TAF4 CDC37L1 ACHE CRK MYO9A LIN28B SYTL3 ELL GNG2 RPRD1B NRIP1 DAB1 ENOX1 NKX6-1 MAP3K3 PTPRD EPHA5 CELSR1 RHEB ZNF395 DCAF7 SDAD1 RSBN1 PTCHD3 ACVR1 PITPNM2 NSUN3 VPS13B ZBTB20 SALL1 RELCH NETO1 SACK1F TSPAN7 DONSON QTMAN SS18 FKBP6 MATR3 CHD6 PDHB KCMF1 BHLHE41 PDGFA SH3BGRL2 ZFHX4 ZNF202 TNPO1 MOSMO FZD5 PAFAH1B1 DEPDC1B GIPC1 SATB1 SLC7A11 ABRAXAS1 TTC7B HIF1A SNAP91 DYRK1A LUC7L3 NXPH1 TRPS1 SOX5 FOXP2 DACH1 MINDY2 RYBP SLC8A1 MIA3 KPNA1 SHH TMEM263 EYA4 CHD1 LSAMP FAM133B RAB13 NDRG3 TMED5 ARF4 AKT2 LRRC4C GRIN2A ROCK2 GMFB REV3L BTF3L4 VAPA FAM133A DHX15 ABHD14B ZEB1 ARHGAP12 SETD5 HNF1B CA5B GPR63 ENAH LIN7A RAB38 GDF6 RAB6B KDM2B CSNK1D PRSS53 KDM7A TRAF6 CHD9 DR1 PPTC7 IL6ST ZBTB7A SLC71A1 SEPHS1 ITSN1 HBEGF ATAD2B EDIL3 DSTYK GPBP1 SNX29 GLIS3 ARHGAP21 GIGYF1 MID1IP1 UNC13B PPARGC1A KRR1 SOX6 ARID2 GSPT1 SOX11 TTLL7 PIP4K2B SLC30A1 MYO5A GYG1 SLC30A10 FAM76A BIRC6 ZNF516 RAB3B KITLG PDE4D UBR5 STMN1 TSC22D2 UBE2D3 PPP2R2C SLC40A1 AFF3 TLN2 CCR10 NCBP3 FHIP2A PAX2 PMEPA1 MGAT4A DCUN1D5 FOXA1 NUDT4 PRDM16 KDM5A MBNL2 ATP6V1H LCOR NECTIN4 PPP3R1 CHD4 RALGAPB ARHGAP5 DMD ARID4A FOXD3 DCBLD2 CEP57 GLUD2 LIN52 GNA13 LHX6 CADM1 CASK FERMT2 MEF2C TFRC TJAP1 TMEM26 SNX22 HMG20A CEP350 CLCN5 SLC30A8 WDR37 SPPL3 DENND5B LCMT2 PPAT RFX3 EXOC5 STAT5B SRGAP1 NR2F2 NSL1 E2F3 NOP9 SIX5 NUCKS1 PGM2L1 BTBD7 PAIP2 RSBN1L PHKA1 MIDEAS WAPL ERGIC2 MFAP2 TGIF1 GJB1 CENPP SEMA6A SET BNIP2 FAM110B MAP7D3 FBRS FNBP1 KCNJ11 NFAT5 ELF2 JMJD1C GRHL3 TRAPPC8 APPBP2 EIF4G2 ACVR2B HNRNPA0 TMED9 SDC4 SRM NUCLEOLIN SLK ID4 PFN2 PTRH2 RUNX3 GPR183 STX16 GOT2 PHLDA1 PPFIBP1 NRP1 MEX3A TMEM200C CAMK2G C21orf91 NACC2 LPIN2 SOBP KCND2 ACBD3 FLRT2 FAM167A AFF1 CNKSR3 CDH2 SLC10A7 SALL4 UBE2V2 MCM10 FBXL4 DUSP10 CFL2 KMT2A KLHDC7A MPPED1 SMURF1 PLD5 AP3D1 ITGB6 PELI1 STAT1 LIMCH1 KHDRBS2 KMT2C MAGT1 ERBB4 TRIM23 ADAM22 MEIS2 OPCML TTF2 NUDC ZFAND5 TMEM65 ZNF532
Column: pone.0302702.s007.xlsx-TargetScan_for_hsa-mir-194-5p-Target_gene

Genes (95): TCF3 IKZF4 SHOC2 MBNL1 RICTOR DCUN1D3 FMR1 ARRB1 GNA12 ARL2BP CELF1 STAT5B BCAP29 KMT2A ZNF280C JAG1 PSD3 CREB1 DCUN1D4 ZMYND11 TRPV2 BACH1 CAMK2G SCRN3 TLE3 CCAR1 CEP128 ZBTB20 KLHDC10 PIP4K2A NUAK1 ERC1 DMD ASXL2 DYRK2 TRPS1 ARRDC3 ABCF1 MSI2 MEF2C EPHB2 DNMT3A ZNF862 PIK3R1 DCUN1D5 CTTNBP2 MEMO1 PLD1 SLC9B2 KHNYN NAV1 ZZZ3 NFYB FUBP1 U2SURP KLF12 CA12 OTUD7B GHR TRIP12 CHD5 REST AGO3 FCGRT TNIK BAZ2A GNPTG LRP8 EPN1 STAG2 ATP8B4 STRN CPEB3 PNPO RNF38 SLC23A2 QTMAN CYLD CLOCK AMER1 ATP2B4 PTPN12 ZNF148 KMT2E VASP RPS6KA3 NPR3 DST RANBP3 HBP1 PLCG1 CPNE3 UBE3A TCF4 EPS8
Column: pone.0302702.s009.xlsx-Targetscan_all_DEG-Unnamed_6

Genes (113): RBM23 STYX CERS6 APP DNMT3A LUC7L3 TCF3 ELN NCOA7 THSD4 ZC3H13 ERC1 STAM2 NUAK1 CAMK2G GLIS3 DCUN1D3 BAZ2A QTMAN EMP2 HNRNPK CABIN1 TRPV2 RNF38 ALG14 KHNYN TTBK2 KLF12 HTT ZNF148 CYLD LRRFIP1 DST GNPTG RPS6KA3 IKZF4 ZZZ3 ADD3 ZC3H11A STRN KMT2A CDH11 TMEM65 BICC1 CAMTA2 SNAP23 SHOC2 MEF2C PTPRF GHR GRID1 CAMKK2 MDFIC MSI2 CACNA1H SLC23A2 ASXL2 SMG1 OTUD7B CACNA1G AGPAT3 ARHGEF4 ENTPD5 DMD UBE3A PIP4K2A TRERF1 LRP8 CA12 FUBP1 RANBP6 DYRK2 HIVEP2 CLOCK ARRDC3 ARHGAP5 DCUN1D5 MEMO1 CREB1 CHD5 EPN1 PTPN18 NAV1 LHFPL2 DDHD1 HDHD2 NPR3 STAT5B TNIK FMR1 RAP1A PLCG1 PSD3 ZNF335 BACH1 ARRB1 HMGB3 RICTOR ZBTB20 ZMYND11 TRMU AGO3 TLN2 NFYB ABCC9 ST3GAL2 CCAR1 CELF1 CALCRL ZMIZ2 JAG1 PHF20L1 DCUN1D4
Column: pone.0302702.s009.xlsx-Targetscan_all_DEG-Unnamed_7

Genes (118): ZFYVE1 STRN PHF20L1 GLIS3 CCAR1 KIAA1958 BCL6 APP EPB41L2 QTMAN REST STYX LRRFIP1 ANGEL2 NFYB MSI2 MCAM HMGB3 STAU2 THSD4 ELN HNRNPA2B1 PLD1 ARHGAP12 TCF4 ABCC9 FMR1 MAP4 BAZ2A NUP153 AMER1 ZNF280C CDH11 CAMK2G MEMO1 ZBTB20 DCUN1D5 LRP8 DGCR2 TTBK2 NUAK1 PTPN12 TCF3 TCTA SLC23A2 KANK1 PPFIBP1 PICALM STAT5B PRRC2C TRAF7 BACH1 ADD3 CTTNBP2 BACE2 GRID1 PISD FYCO1 DGKE MEF2C CLOCK AGPAT3 RALB EMP2 ARHGEF11 PPIP5K1 KMT2E PDE5A RNF38 TLN2 DNAJC5 ZBTB6 DCUN1D3 CYLD ARRB1 RICTOR PIK3R1 PLCG1 VDR AGO3 KLF12 KLHDC10 DNMT3A PTPRF ALG9 SMUG1 PSD3 DST DDHD1 NDRG2 NAV1 LHFPL2 DMPK PIK3CB TNIK ANKRD28 FUBP1 JAG1 TMEM65 DYRK2 RBBP6 ARL2BP GIGYF2 IKZF2 BCLAF1 STAM2 CERS6 OTUD7B HOMER2 CCDC77 CELF1 NPR3 RAP1A MBNL2 SHOC2 CNTN3 HMBOX1 ZNF81
Column: pone.0302702.s009.xlsx-Targetscan_all_DEG-Unnamed_8

Genes (109): STX5 CREB1 TRERF1 SLC1A5 RBPJ STYX GLIS3 MEF2C PPIP5K1 DCUN1D3 RPS6KA3 ZFYVE1 SHOC2 NUP153 ZBTB20 ATXN7L3 DYRK2 PTPN12 THSD4 GRID1 ARRB1 CYLD ZNF81 ZNF280C HNRNPA2B1 HNRNPK HMGB3 AMER1 SUPT3H QTMAN RICTOR TRAF7 NAALADL2 NFYB TIAL1 APP DGKE MBNL1 HECTD4 FARP1 STAT5B NHLRC3 LRP8 STRN CPEB3 REST AGO3 JAG1 AP4B1 CTTNBP2 FBXO34 CCAR1 PTPRF CLOCK STAG2 EMP2 TCF3 PRR3 CERS6 PHF20L1 FYCO1 STAM2 CDH11 PRKACB ZZZ3 TNIK SRRM1 TMEM184B ST3GAL2 CACNA1G CNTN3 TCF4 ZC3H11A ZNF335 SLC23A2 RBM39 PSD3 MSI2 LHFPL2 CEP63 GHR CELF1 HTT BAZ2A ALG14 DDHD1 EIF4G1 NPR3 DCUN1D5 PICALM NAV1 ARHGAP12 HIVEP2 DNMT3A DGCR2 PIK3CB DNAJC5 TLN2 ERC1 KMT2A BACE2 PRRG1 RAP1A LRRFIP1 OTUD7B TMEM65 TTBK2 ZNF148 ADD3
Column: pone.0302702.s009.xlsx-Targetscan_all_DEG-Unnamed_9

Genes (114): MBNL2 MAP4K4 NFYB HMGB3 RCC2 CLOCK AGO3 KMT2E PDE5A FUBP1 CHD3 TRPV2 MSI2 RNF38 CNNM4 HIVEP2 ZBTB20 CCAR1 IKZF4 RPS6KA3 DST ARHGEF4 CPEB3 MEMO1 HTT PIK3R1 MEF2C OTUD7B STRN FGD6 DYRK2 GNPTG TMEM170A DEPDC1 ERC1 PTPRF EIF4G1 CAB39L PSD3 NPR3 THSD4 STAT5B KLF12 AGPAT3 DCUN1D3 ZMYND11 ENTPD5 TRERF1 STAG2 TCF3 BCL6 SOS1 ELN ALG14 TTBK2 SMG1 PRKACB PRRC2B BACH1 PRR3 KLHDC10 SLC23A2 SRRM1 MDFIC ORMDL3 TNIK ZNF148 RBPJ RBBP6 ARB2A QTMAN TRPS1 TCF4 ZZZ3 CREB1 ARHGAP5 GLIS3 KIAA1958 CAMKK2 EPB41L3 ATP2B4 NCOA7 GRID1 ANKRD28 DEDD EPN1 ARHGAP12 TMEM65 MBNL1 RICTOR NSMF TMEM184B UBE3A STYX ZNF280C ARHGAP28 CAMK2G TMEM161B HNRNPA2B1 CBFA2T2 ZC3H11A ST3GAL2 DNAJC5 RANBP6 SMAD1 SMAD4 SHOC2 CELF1 MAP2K7 BICC1 RAP1A CEP128 DDHD1 ASXL2
Column: pone.0302702.s009.xlsx-Targetscan_all_DEG-Unnamed_10

Genes (116): LUC7L3 AKR1D1 EPHB2 TRPS1 BAZ2A NAV1 PSD3 BICC1 PLEC REST CAMK2G EPS8 GHR TTBK2 POMGNT1 MEF2C BCLAF1 ARHGEF6 RNF38 MVB12B PLCG1 LHFPL2 DDHD1 ZNF280C ZBTB20 LRRFIP1 PRRC2B CREB1 NPR3 SLC23A2 CCAR1 PANK2 RNF2 HNRNPK TIAL1 RALB RPS6KA3 FUBP1 RGMA APP ZNF148 ZFYVE1 ZC3H11A HNRNPA2B1 TNIK AMER1 PIK3CB STAT5B MBNL1 PRKAG1 NUAK1 GNE TRIP12 PRR3 ALG14 PPFIBP1 NCOA7 CLASP1 HIVEP2 STAU2 HECTD4 TCF4 CHST15 CYLD ZZZ3 SLC29A1 CAB39L PDCD10 KIAA1958 QTMAN ATXN7L3 DOCK2 ADD3 GLIS3 GRID1 DYRK2 PTPRF BCL6 SYT12 TMEM184B ARHGEF2 MAP2K7 LRP8 AGO3 DNMT3A ZNF81 PISD ARRDC3 RBM23 IKZF4 TMEM65 KLF12 KMT2E CELF1 YPEL5 CDH11 SUPT3H FMR1 PTPN12 RCC2 BACE2 ERC1 MLLT10 TMEM170A HOMER2 FBXO34 JAG1 MAP4K4 ASXL2 ZC3H18 SMG1 SUCLA2 EP400 CPEB3 ZMIZ2 TANGO2
Column: pone.0302702.s009.xlsx-Targetscan_all_DEG-Unnamed_11

Genes (121): GHR SYT12 RCC2 HIVEP2 OTUD7B PTPN12 MAP2K3 BACH1 MEF2C CLOCK CEP128 MEMO1 LHFPL2 TMEM170A ATP2B4 CERS6 GNG2 CHD3 RANBP6 U2SURP KLHDC10 DDHD1 KMT2A HTT MAP2K7 STRN DNMT3A CAMK2G NAV1 STAG2 PSD3 DCUN1D4 KIF3A VPS13B EARS2 CEP63 SHOC2 LUC7L3 ATXN7L3 PIK3CB CLASP1 AGO3 MSI2 RICTOR CBFA2T2 ZBTB20 SEC16A CNNM4 CREB1 DLG4 SLC23A2 PIK3R1 RPS6KA3 EPN1 TRAF7 PRKAG1 ADD3 EPHB2 CAMKK2 CYLD SMUG1 KLF12 NAALADL2 TIAL1 TRIP12 KMT2E QTMAN CPEB3 POLR1C PLAGL1 ZMIZ2 KHNYN AGPAT3 BAZ2A POMGNT1 RNF2 MIS12 PRKACB ASXL2 RAP1A ALG9 PDE5A HNRNPK ERC1 TCF4 ZNF280C CDC14A RNF38 ARRDC3 LRP8 TMEM65 PLD1 NKAP TANGO2 TNIK ARHGAP12 DYRK2 NUP153 GLIS3 CALCRL RGMA PLCG1 TMEM184B SCRN3 TRPS1 SMG1 ZZZ3 SUPT3H MBTD1 SMAD4 MBNL1 HMGB3 STX5 MAP4 NUAK1 TLE3 TLN2 STAU2 GRID1 FUBP1 PRR3
Column: pone.0302702.s009.xlsx-Targetscan_all_DEG-Unnamed_12

Genes (105): KLF12 HBP1 PLAGL1 LRP8 DCUN1D5 TCF4 ZC3H13 CELF1 SLC23A2 RAP1A DDHD1 KMT2E AMER1 CLASP1 STAG2 ORMDL3 SLC39A10 CADPS2 BAZ2A LUC7L3 GNG2 MBNL2 AGPAT3 REST PPIP5K1 RBM39 FBXO34 HNRNPA2B1 SVIL ZZZ3 BCL6 DYRK2 ARHGAP5 TRERF1 HMBS EPS8 FARP1 KIF3A GRID1 CLOCK PSD3 ARHGEF11 TMEM65 MSI2 CNNM4 QTMAN BICC1 ST3GAL2 HNRNPK TRPS1 POLR1C SLC29A1 BACH1 CDC14A FGD6 PRRC2B EMP2 SHOC2 APP TNIK TRIQK ARHGEF6 PRKAA1 PLCG1 WWP2 CPEB3 GLIS3 BCLAF1 ALG14 U2SURP DCUN1D4 CDH11 METTL21A EPN1 MBNL1 SUPT3H ARRB1 PIK3R1 DMD CREB1 PICALM VPS13B NAALADL2 NAV1 DCUN1D3 RPS6KA3 DNAJC5 DNMT3A JAG1 ASXL2 MVB12B NKAP SMG1 STAU2 FMR1 GNPTG KMT2A MEF2C STX5 CAMKK2 TTBK2 ZBTB20 KLHDC10 DGCR2 LRRFIP1
Column: pone.0302702.s009.xlsx-Targetscan_all_DEG-Unnamed_13

Genes (114): SLC29A1 CLOCK TMEM170A SMAD4 FUBP1 RALB ZMYM2 STYX SMG1 TTBK2 TMEM184B REST RCC2 ARRDC3 ZC3H11A DOCK2 SCRN3 DDHD1 PSD3 THSD4 ERC1 KLHDC10 AMER1 U2SURP HECTD4 RGMA METTL21A UBE3B GLIS3 RNF38 LRP8 GNG2 KMT2E PHF20L1 PRRC2B RPS6KA3 TRAF7 DYRK2 DHX30 TLE3 MBNL1 CDH11 IKZF4 MBNL2 TNIK RBM23 ZNF280C AREL1 MBTD1 RBM39 PLEC ANKRD28 FMR1 PIK3R1 MEMO1 MAP4 TRPS1 CHRD QTMAN CAMTA2 SLC23A2 JAG1 HIGD1A ZBTB6 PTPRF ASXL2 CALCRL APP FBXO34 CERS6 PRKACB ZBTB20 BAZ2A DCUN1D3 TMEM65 ALG14 RANBP6 BCLAF1 ORMDL3 CREB1 CBFA2T2 TIAL1 AGO3 VPS13B NUP153 PISD PRR3 CNNM4 HMBOX1 TCF4 PCBP2 HTT B3GALT2 DNMT3A SLC39A10 RAP1A ARRB1 FARP1 PIK3CB SUCLA2 ATXN7L3 ARHGEF2 CAMK2G CAMKK2 AGPAT3 MAP2K7 ALG9 OTUD7B CELF1 TRIQK SOS1 MSI2 CPEB3 NCOA7
Column: pone.0302702.s009.xlsx-Targetscan_all_DEG-Unnamed_14

Genes (115): ZBTB6 RNF38 HIVEP2 OTUD7B SHOC2 SMG1 STAU2 NAV1 ARHGEF4 CENPE DCUN1D4 DGCR2 STAT5B MSI2 TNIK MBNL1 ZZZ3 ZNF280C DNMT3A KMT2E EIF4G1 PICALM FCGRT AGPAT3 STRN RPS6KA3 TLN2 ASXL2 BAZ2A FYCO1 SLC9B2 ALG9 ZBTB20 TRPS1 FARP1 REST TMEM170A CNTN3 CEP19 HBP1 SMUG1 SMAD4 KLF12 GRID1 TANGO2 GNPTG MEF2C RAP1A NKAP LRP8 EMP2 PIK3R1 ZNF81 CALCRL MAP4K4 CELF1 ZMYND11 MBTD1 CAMK2G NAALADL2 RBBP6 TMEM65 ERC1 NUP153 CBFA2T2 NCOA7 PTGES3L PTPRF LIMA1 GNB1 EPHB2 SOS1 CNNM4 HIBCH CHD5 RICTOR RBM23 PDCD10 RGS10 PCBP2 CREB1 TRMU JAG1 APP CDH11 GLIS3 QTMAN STYX SLC23A2 PRKACB DCUN1D3 DMD KLHDC10 NCK1 CLOCK UBE3A PSD3 KIAA0825 PCMTD1 HNRNPK KMT2A RANBP3 RCC2 DNAJC5 CTTNBP2 ARRB1 DYRK2 ADD3 TMEM184B DGKE CPEB3 RGMA AGO3 KIF3A GNG2
Column: pone.0302702.s009.xlsx-Targetscan_all_DEG-Unnamed_15

Genes (100): BICC1 MBNL1 CLOCK ALG9 PDCD10 POLR1C QTMAN CDH11 ARHGAP5 APP CD151 IKZF2 ZNF148 NKAP PRRC2C MBTD1 KANK1 FBXO34 TRPV2 AGO3 TCF3 ZZZ3 SYT12 STRN TIA1 RBM39 RPS6KA3 ARHGAP28 PLD1 DYRK2 CELF1 SAP30BP ALG14 GLIS3 MKLN1 CERS6 RBM23 ARRDC3 TCF4 OTUD7B RICTOR HERC3 GHR PRRC2B ATP2B4 KLF12 MSI2 ANGEL2 ABCC9 PLEC DNAJC5 VPS13B RAP1A PRRG1 PICALM PIK3CB DOCK2 NAALADL2 SENP6 BCLAF1 MCAM SMUG1 BAZ2A RCC2 KLHDC10 ZNF81 GNA12 MAP2K7 DEDD ARHGEF4 PRKAA1 ZNF280C HMGB3 ZBTB20 ATXN7L3 STAU2 HNRNPK SMARCA4 FMR1 SOS1 STYX CEP63 PIK3R1 CPEB3 RBPJ TMEM65 PSD3 GNE DNMT3A IKZF4 ARHGEF2 ZC3H11A CREB1 DST TNIK PTGES3L DDHD1 TRPS1 CHST15 KMT2A
Column: pone.0302702.s009.xlsx-Targetscan_all_DEG-Unnamed_16

Genes (104): TNIK UBE3B PGAP1 FUBP1 SLC25A40 CREB1 ASXL2 RPS6KA3 LHFPL2 CLOCK CPEB3 ZMYM2 SLC26A6 ZNF148 PIK3CB KLF12 ALG14 TLN2 CDH11 DNMT3A DYRK2 SENP6 IKZF4 ZC3H11A REST PLEC STX5 LUC7L3 ZNF280C BACH1 IKZF2 ADD3 PRR3 SMG1 ZBTB20 TRIP12 DEPDC1 ATXN7L3 PANK2 TANGO2 AGO3 CDC26 PDE5A SLC23A2 ABCC9 MSI2 HNRNPA2B1 ARHGAP5 OTUD7B CNTN3 STYX SMUG1 BICC1 SHOC2 MORC2 CACNA1G EPS8 TTBK2 TRERF1 KMT2A MBNL1 GULP1 KIAA1958 FGD6 FMR1 PHF20L1 JAG1 NAALADL2 CBFA2T2 RBPJ PTPRF ARRB1 VPS13B EPB41L2 CEP63 TRPS1 STRN RBBP6 GNG2 QTMAN ERC1 SDCBP HBP1 CELF1 CAMK2G SMAD4 MVB12B DST PICALM AGPAT3 AKR1D1 ZNF81 DDHD1 PNPO RGMA ALG9 PISD DCUN1D5 PLCG1 MBNL2 DLG4 NAV1 PSD3 ARB2A
Column: pone.0302702.s009.xlsx-Targetscan_all_DEG-Unnamed_17

Genes (106): ATXN7L3 TIA1 MEF2C DDHD1 GNPTG TMEM161B DNAJC5 SLC1A5 CYLD RBM23 EPB41L3 VPS13B KHNYN CAMK2G TRPS1 ATP2B4 TNIK ARHGAP5 SMG1 REST GRID1 RGMA PLD1 GNA12 CLOCK PANK2 ARHGEF6 DLG4 ARB2A ZZZ3 ZNF280C OTUD7B CDH11 LRRFIP1 TMEM184B CPEB3 RAB3GAP2 WWP2 AGO3 TLN2 CAMKK2 ZMYND11 DNMT3A RAP1A IKZF4 CELF1 DYRK2 RCC2 SMUG1 DHX30 KMT2E MLX PSD3 TMEM170A MCAM PTPN12 RICTOR MSI2 STAM2 ARHGAP12 KLHDC10 HNRNPK KLF12 AGPAT3 EIF4G1 CADPS2 HBP1 NKAP STRN CIT HMBOX1 BCAP29 IKZF2 STYX FARP1 CHD5 MBTD1 NPR3 FBXO34 CAB39L ZNF81 BCLAF1 ASXL2 MBNL1 RBPJ SUPT3H PRKACB RNF38 BICC1 NCOA7 WWP1 LUC7L3 KIAA0825 TCF4 ZBTB20 ANKRD28 DCUN1D4 LHFPL2 RPS6KA3 FUBP1 BAZ2A APP DST TIAL1 TTBK2 CERS6
Column: pone.0302702.s009.xlsx-Targetscan_all_DEG-Unnamed_18

Genes (97): NUAK1 SMAD1 ASXL2 LRP8 TCF4 CELF1 CHD3 RBPJ ARHGAP5 BCAP29 TIMP2 SMUG1 RPS6KA3 KIF3A ORMDL3 AREL1 ATP2B4 DCUN1D5 REST CLOCK DEPDC1 AMER1 MBNL1 NAALADL2 SLC23A2 DEDD U2SURP ZMIZ2 KLF12 PPIP5K1 RNF2 DCUN1D3 AGO3 HNRNPA2B1 CREB1 STAU2 CNNM4 LUC7L3 CYLD STAT5B GHR ZNF148 MBNL2 DST ZBTB20 HNRNPK NCOA7 SENP6 CEP63 AMPD3 IKZF4 GRID1 TMEM170A SLC25A40 PHF20L1 CAMK2G PCBP2 TNIK LHFPL2 ATXN7L3 HOMER2 ZC3H11A ZZZ3 DGCR2 EARS2 EPB41L3 SEC16A FUBP1 KMT2A VPS13B PSD3 DGKE COL14A1 ARRDC3 ANGEL2 AKR1D1 YPEL5 DLG4 KMT2E CBFA2T2 TLN2 ARB2A EMP2 NUP153 ZNF280C FCGRT ZMYND11 EVI2B METTL21A PLD1 PTPRF ERC1 ARHGAP12 ANKRD28 CAMKK2 HIVEP2 SMG1
Column: pone.0302702.s009.xlsx-Targetscan_all_DEG-Unnamed_19

Genes (93): DCUN1D3 ARRB1 CEPT1 HBP1 ZBTB20 MDFIC ARHGAP12 HERC3 SHOC2 AREL1 KHNYN IKZF4 TMEM170A EPB41L2 YPEL5 NCOA7 CDC14A RPS6KA3 PRKACB MEF2C ATP11B QTMAN RICTOR OTUD7B MBNL1 ATP2B4 GNE DEPDC1 CPEB3 KANK1 ST3GAL2 PIK3R1 FUBP1 ORMDL3 ARHGEF2 TCF4 HMGB3 TMEM161B BCLAF1 CCAR1 HNRNPK TTBK2 RBPJ EMP2 PLD1 RNF2 ANKRD28 TLN2 MSI2 TIA1 ANGEL2 KMT2A SLC23A2 JAG1 ARHGAP5 MBNL2 TRPS1 ALDH16A1 CAMK2G EPHB2 PANK2 PRKAA1 TRIP12 ATXN7L3 PLCG1 UCKL1 ZMYM2 FGD6 BAZ2A CLASP1 CAMKK2 FYCO1 LHFPL2 ZNF148 PCBP2 TRERF1 FMR1 PRR3 NAV1 TMEM65 STRN PGAP2 CNNM4 NIN U2SURP ZC3H11A GHR ARRDC3 RALB APP DNMT3A MBTD1 GIGYF2
Column: pone.0302702.s009.xlsx-Targetscan_all_DEG-Unnamed_20

Genes (96): HECTD4 KLHDC10 IKZF4 KMT2A DNAJC5 PGAP2 SMUG1 PLCG1 STYX TMEM65 MEF2C SMAD4 RICTOR ZNF335 BCLAF1 ZBTB20 PRKAA1 HIVEP2 CLOCK BCL6 HNRNPA2B1 QTMAN RPS6KA3 KANK1 STRN U2SURP DHX30 EPS8 DYRK2 PDE5A PIK3R1 TRERF1 CPNE3 SHOC2 AMER1 SMARCA4 TRPS1 TIMP2 SOS1 VCAM1 STAU2 RAP1A FARP1 TLN2 B3GALT2 COL4A2 CAMKK2 BICC1 NUP153 EMC1 RBM39 NAV1 TMEM170A BACH1 TMEM184B GNB1 SLC39A10 MEMO1 ARHGEF6 AGO3 MAP4K4 CELF1 ARRB1 GHR EPB41L2 KNTC1 DST AREL1 CREB1 CLASP1 SENP6 FGD6 ATP2B4 BAZ2A CAMTA2 ARHGEF11 POGLUT1 CADPS2 APP GNE HNRNPK DDHD1 DGKE KLF12 VPS13B NCOA7 PLD1 TCF4 SDCBP ADD3 RBM23 HBP1 RNF38 UNC45A TMEM161B CPEB3
Column: pone.0302702.s009.xlsx-Targetscan_all_DEG-Unnamed_21

Genes (86): NDRG2 RPS6KA3 RBPJ ASXL2 PLD1 MBNL1 TNIK NIN OTUD7B ZZZ3 ZNF280C SHOC2 PIK3CB GNG2 DST PLEC BAZ2A QTMAN ZMYND11 ERC1 SMAD4 TLE3 TIAL1 FMR1 ATXN7L3 PISD CELF1 ARHGEF2 TCF4 HIVEP2 ARHGAP5 MAP4K4 HNRNPK TTBK2 KIF3A CEP63 ZNF711 GNA12 RAB3GAP2 MSI2 MLLT10 SOS1 WRAP73 SLC39A10 B3GALT2 CALCRL CREB1 TLN2 DGCR2 PLAGL1 GHR ADD3 BCLAF1 NAALADL2 STAM2 STRN GNPTG NHLRC3 KMT2E THSD4 HMBOX1 SMUG1 GNB1 SLC22A15 TMEM65 STYX DEDD DCUN1D4 PRKACB NUAK1 MBTD1 ZBTB6 PRKAA1 SMG1 DYRK2 CDH11 NPR3 PICALM TANGO2 KMT2A DMD CAMK2G UBE3A CLOCK DNMT3A FUBP1
Column: pone.0302702.s009.xlsx-Targetscan_all_DEG-Unnamed_22

Paper: PMC11661651 (part 1 of 4)
